Paper: PMC9102058
Source: Rummagene, which extracts columns of genes from supplementary tables. Genes are given as human symbols even where the study used another organism, and not in the table's order.

Column: materials-15-03023.nxml--Test_Symbol
Caption: condition, the fertiliser layer was not applied to one of the plots–the reference plot (**Table 13**)  Fertiliser dosing in plotsDoseF6F7F8F9F10
Genes (8): C12orf57, C2, C3, C4A, C5, C6, C7, C9

Column: materials-15-03023.nxml--Fertiliser_1
Caption: condition, the fertiliser layer was not applied to one of the plots–the reference plot (**Table 13**)  Fertiliser dosing in plotsDoseF6F7F8F9F10
Genes (5): ATP5PF, F10, F7, F8, F9
